Paper: PMC10752590
Source: Rummagene, which extracts columns of genes from supplementary tables. Genes are given as human symbols even where the study used another organism, and not in the table's order.

Column: elife-87340-data10.xlsx-Proteomics_Fig_6_Sup_Fig_7-Gene_names; elife-87340-data7.xlsx-Proteomics_Fig_6_Sup_Fig_7-Gene_names
Caption: complex I biogenesis were enriched as follows: athletes > lean > obese > T2D (**Source data 10**)  Human proteomics PairWiseComp
Genes (492): ABCB10, ABCB6, ABCB7, ABCB8, ABHD10, ACAA2, ACAD8, ACAD9, ACADM, ACADS, ACADSB, ACADVL, ACAT1, ACO2, ACOT13, ACOT9, ACSF2, ACSL1, ACSS1, ADHFE1, AFG3L2, AGK, AIFM1, AK2, AK3, AKAP1, ALDH1B1, ALDH1L1, ALDH2, ALDH3A2, ALDH4A1, ALDH5A1, ALDH6A1, ALDH9A1, APOO, APOOL, ARMCX1, ARMCX3, ATAD1, ATAD3A, ATP5F1A, ATP5F1B, ATP5F1C, ATP5F1D, ATP5F1E, ATP5ME, ATP5MF, ATP5MG, ATP5PB, ATP5PD, ATP5PO, ATPAF2, AUH, AURKAIP1, BCAT2, BCKDK, BCL2L13, BCO2, BCS1L, BDH1, BNIP3, C15orf61, C1QBP, C6orf136, CARS2, CAT, CBR4, CCDC127, CCDC51, CHCHD3, CHDH, CISD1, CKMT2, CLPB, CLYBL, COA1, COA3, COQ10A, COQ10B, COQ3, COQ5, COQ6, COQ7, COQ8A, COQ9, COX11, COX15, COX16, COX17, COX20, COX4I1, COX5A, COX5B, COX6A2, COX6B1, COX6C, COX7A1, COX7A2, COX7A2L, COX7B, COX7C, COX8A, COXFA4, CPOX, CPT1B, CPT2, CRAT, CRYZ, CS, CYB5B, CYB5R3, CYC1, CYCS, CYP27A1, DAP3, DARS2, DBT, DCXR, DDX28, DECR1, DGLUCY, DHODH, DHRS4, DHRS7B, DHTKD1, DIABLO, DLAT, DLD, DLST, DMAC1, DMAC2L, DNAJA3, DNAJC11, DNAJC19, DNM1L, EARS2, ECH1, ECHS1, ECI1, ECI2, ENDOG, ETFA, ETFB, ETFDH, FAHD2A, FAM162A, FASTKD4, FECH, FH, FIS1, FKBP8, FMC1, FTH1, FUNDC2, GFM1, GHITM, GLRX5, GLUD1, GOT2, GPD2, GPX1, GPX4, GRHPR, GRPEL1, GRSF1, GSTK1, GSTZ1, GTPBP10, GUF1, HADH, HADHA, HADHB, HAGH, HCCS, HDHD5, HEBP1, HIBADH, HIBCH, HINT1, HINT3, HMGCL, HSD17B10, HSD17B4, HSD17B8, HSDL1, HSDL2, HSPA9, HSPD1, HSPE1, HTRA2, IARS2, IBA57, IDH2, IDH3A, IDH3B, IDH3G, IMMT, IVD, KARS1, KGD4, L2HGDH, LACTB, LAP3, LDHB, LDHD, LETM1, LONP1, LRPPRC, LYPLA1, LYRM7, MACROD1, MAIP1, MAOA, MAOB, MARCHF5, MAVS, MCCC1, MCCC2, MCU, MCUR1, MDH2, ME2, MECR, MFF, MFN1, MFN2, MGST3, MICU1, MICU2, MIEF2, MLYCD, MMUT, MPC1, MPC2, MRPL1, MRPL10, MRPL11, MRPL12, MRPL13, MRPL14, MRPL15, MRPL16, MRPL17, MRPL18, MRPL19, MRPL2, MRPL20, MRPL21, MRPL22, MRPL23, MRPL24, MRPL27, MRPL3, MRPL33, MRPL34, MRPL35, MRPL37, MRPL38, MRPL39, MRPL4, MRPL40, MRPL41, MRPL43, MRPL44, MRPL46, MRPL47, MRPL48, MRPL49, MRPL50, MRPL53, MRPL54, MRPL57, MRPL58, MRPL9, MRPS10, MRPS11, MRPS14, MRPS15, MRPS16, MRPS17, MRPS18A, MRPS18B, MRPS2, MRPS22, MRPS23, MRPS24, MRPS26, MRPS27, MRPS28, MRPS30, MRPS31, MRPS34, MRPS35, MRPS5, MRPS6, MRPS7, MRPS9, MTARC2, MTCH1, MTCH2, MTFP1, MTFR1L, MTIF2, MTPAP, MTRES1, MTX1, MTX2, MUL1, NADK2, NDUFA10, NDUFA11, NDUFA12, NDUFA13, NDUFA2, NDUFA3, NDUFA5, NDUFA6, NDUFA7, NDUFA8, NDUFA9, NDUFAB1, NDUFAF2, NDUFAF3, NDUFAF4, NDUFAF5, NDUFAF6, NDUFB1, NDUFB10, NDUFB11, NDUFB2, NDUFB3, NDUFB4, NDUFB5, NDUFB6, NDUFB7, NDUFB8, NDUFB9, NDUFC1, NDUFC2, NDUFS1, NDUFS2, NDUFS3, NDUFS4, NDUFS5, NDUFS6, NDUFS7, NDUFS8, NDUFV1, NDUFV2, NFU1, NIPSNAP2, NIPSNAP3B, NLRX1, NME3, NNT, NUBPL, OCIAD1, OGDH, OMA1, OPA1, OPA3, OXA1L, PAM16, PARK7, PARL, PCBD2, PCCA, PCCB, PDF, PDHA1, PDHB, PDHX, PDK1, PDK2, PEX11B, PGAM5, PHB2, PISD, PITRM1, PLGRKT, PMPCA, PMPCB, PNPT1, PPTC7, PRDX2, PRDX3, PRDX4, PRDX5, PRDX6, PRKACA, PRXL2A, PTCD3, PTGES2, PTPMT1, RAB24, RDH13, RDH14, RHOT1, RMDN1, RMDN3, RTN4IP1, SAMM50, SARS2, SCO1, SCO2, SCP2, SDHA, SDHB, SDHC, SDHD, SDR39U1, SFXN1, SFXN3, SFXN4, SHMT2, SIRT3, SIRT5, SLC25A10, SLC25A11, SLC25A12, SLC25A15, SLC25A20, SLC25A24, SLC25A3, SLC25A4, SLC25A42, SLC25A46, SLC25A5, SLC25A6, SLC30A9, SLIRP, SMIM20, SND1, SOD2, SPG7, SPRYD4, SQOR, SSBP1, STOM, STOML2, SUCLA2, SUCLG1, SUCLG2, SUOX, SUPV3L1, SURF1, SYNJ2BP, TACO1, TFAM, TIMM13, TIMM21, TIMM22, TIMM29, TIMM44, TIMM50, TIMMDC1, TMEM11, TMEM126A, TMEM143, TMEM14C, TMEM177, TMEM205, TMEM65, TMEM70, TMLHE, TOMM20, TOMM22, TOMM40, TOMM40L, TOMM70, TRAP1, TRMT10C, TSPO, TST, TTC19, TUFM, UCP3, UQCC1, UQCC2, UQCR10, UQCRB, UQCRC1, UQCRC2, UQCRFS1, UQCRH, UQCRQ, VDAC1, VDAC2, VDAC3, VWA8, WARS2, YME1L1

Column: elife-87340-data8.xlsx-Proteomics_Fig_6_Sup_Fig_7-Gene_names; elife-87340-data12.xlsx-Proteomics_Fig_6_Sup_Fig_7-Gene_names
Caption: Correlation analysis between proteomics and human traits
Genes (493): ABCB10, ABCB6, ABCB7, ABCB8, ABHD10, ACAA2, ACAD8, ACAD9, ACADM, ACADS, ACADSB, ACADVL, ACAT1, ACO2, ACOT13, ACOT9, ACSF2, ACSL1, ACSS1, ADHFE1, AFG3L2, AGK, AIFM1, AK2, AK3, AKAP1, ALDH1B1, ALDH1L1, ALDH2, ALDH3A2, ALDH4A1, ALDH5A1, ALDH6A1, ALDH9A1, APOO, APOOL, ARMCX1, ARMCX3, ATAD1, ATAD3A, ATP5F1A, ATP5F1B, ATP5F1C, ATP5F1D, ATP5F1E, ATP5ME, ATP5MF, ATP5MG, ATP5PB, ATP5PD, ATP5PO, ATPAF2, AUH, AURKAIP1, BCAT2, BCKDK, BCL2L13, BCO2, BCS1L, BDH1, BNIP3, C15orf61, C1QBP, C6orf136, CARS2, CAT, CBR4, CCDC127, CCDC51, CHCHD3, CHDH, CISD1, CKMT2, CLPB, CLYBL, COA1, COA3, COQ10A, COQ10B, COQ3, COQ5, COQ6, COQ7, COQ8A, COQ9, COX11, COX15, COX16, COX17, COX20, COX4I1, COX5A, COX5B, COX6A2, COX6B1, COX6C, COX7A1, COX7A2, COX7A2L, COX7B, COX7C, COX8A, COXFA4, CPOX, CPT1B, CPT2, CRAT, CRYZ, CS, CYB5B, CYB5R3, CYC1, CYCS, CYP27A1, DAP3, DARS2, DBT, DCXR, DDX28, DECR1, DGLUCY, DHODH, DHRS4, DHRS7B, DHTKD1, DIABLO, DLAT, DLD, DLST, DMAC1, DMAC2L, DNAJA3, DNAJC11, DNAJC19, DNM1L, EARS2, ECH1, ECHS1, ECI1, ECI2, ENDOG, ETFA, ETFB, ETFDH, FAHD2A, FAM162A, FASTKD4, FECH, FH, FIS1, FKBP8, FMC1, FMC1-LUC7L2, FTH1, FUNDC2, GFM1, GHITM, GLRX5, GLUD1, GOT2, GPD2, GPX1, GPX4, GRHPR, GRPEL1, GRSF1, GSTK1, GSTZ1, GTPBP10, GUF1, HADH, HADHA, HADHB, HAGH, HCCS, HDHD5, HEBP1, HIBADH, HIBCH, HINT1, HINT3, HMGCL, HSD17B10, HSD17B4, HSD17B8, HSDL1, HSDL2, HSPA9, HSPD1, HSPE1, HTRA2, IARS2, IBA57, IDH2, IDH3A, IDH3B, IDH3G, IMMT, IVD, KARS1, KGD4, L2HGDH, LACTB, LAP3, LDHB, LDHD, LETM1, LONP1, LRPPRC, LYPLA1, LYRM7, MACROD1, MAIP1, MAOA, MAOB, MARCHF5, MAVS, MCCC1, MCCC2, MCU, MCUR1, MDH2, ME2, MECR, MFF, MFN1, MFN2, MGST3, MICU1, MICU2, MIEF2, MLYCD, MMUT, MPC1, MPC2, MRPL1, MRPL10, MRPL11, MRPL12, MRPL13, MRPL14, MRPL15, MRPL16, MRPL17, MRPL18, MRPL19, MRPL2, MRPL20, MRPL21, MRPL22, MRPL23, MRPL24, MRPL27, MRPL3, MRPL33, MRPL34, MRPL35, MRPL37, MRPL38, MRPL39, MRPL4, MRPL40, MRPL41, MRPL43, MRPL44, MRPL46, MRPL47, MRPL48, MRPL49, MRPL50, MRPL53, MRPL54, MRPL57, MRPL58, MRPL9, MRPS10, MRPS11, MRPS14, MRPS15, MRPS16, MRPS17, MRPS18A, MRPS18B, MRPS2, MRPS22, MRPS23, MRPS24, MRPS26, MRPS27, MRPS28, MRPS30, MRPS31, MRPS34, MRPS35, MRPS5, MRPS6, MRPS7, MRPS9, MTARC2, MTCH1, MTCH2, MTFP1, MTFR1L, MTIF2, MTPAP, MTRES1, MTX1, MTX2, MUL1, NADK2, NDUFA10, NDUFA11, NDUFA12, NDUFA13, NDUFA2, NDUFA3, NDUFA5, NDUFA6, NDUFA7, NDUFA8, NDUFA9, NDUFAB1, NDUFAF2, NDUFAF3, NDUFAF4, NDUFAF5, NDUFAF6, NDUFB1, NDUFB10, NDUFB11, NDUFB2, NDUFB3, NDUFB4, NDUFB5, NDUFB6, NDUFB7, NDUFB8, NDUFB9, NDUFC1, NDUFC2, NDUFS1, NDUFS2, NDUFS3, NDUFS4, NDUFS5, NDUFS6, NDUFS7, NDUFS8, NDUFV1, NDUFV2, NFU1, NIPSNAP2, NIPSNAP3B, NLRX1, NME3, NNT, NUBPL, OCIAD1, OGDH, OMA1, OPA1, OPA3, OXA1L, PAM16, PARK7, PARL, PCBD2, PCCA, PCCB, PDF, PDHA1, PDHB, PDHX, PDK1, PDK2, PEX11B, PGAM5, PHB2, PISD, PITRM1, PLGRKT, PMPCA, PMPCB, PNPT1, PPTC7, PRDX2, PRDX3, PRDX4, PRDX5, PRDX6, PRKACA, PRXL2A, PTCD3, PTGES2, PTPMT1, RAB24, RDH13, RDH14, RHOT1, RMDN1, RMDN3, RTN4IP1, SAMM50, SARS2, SCO1, SCO2, SCP2, SDHA, SDHB, SDHC, SDHD, SDR39U1, SFXN1, SFXN3, SFXN4, SHMT2, SIRT3, SIRT5, SLC25A10, SLC25A11, SLC25A12, SLC25A15, SLC25A20, SLC25A24, SLC25A3, SLC25A4, SLC25A42, SLC25A46, SLC25A5, SLC25A6, SLC30A9, SLIRP, SMIM20, SND1, SOD2, SPG7, SPRYD4, SQOR, SSBP1, STOM, STOML2, SUCLA2, SUCLG1, SUCLG2, SUOX, SUPV3L1, SURF1, SYNJ2BP, TACO1, TFAM, TIMM13, TIMM21, TIMM22, TIMM29, TIMM44, TIMM50, TIMMDC1, TMEM11, TMEM126A, TMEM143, TMEM14C, TMEM177, TMEM205, TMEM65, TMEM70, TMLHE, TOMM20, TOMM22, TOMM40, TOMM40L, TOMM70, TRAP1, TRMT10C, TSPO, TST, TTC19, TUFM, UCP3, UQCC1, UQCC2, UQCR10, UQCRB, UQCRC1, UQCRC2, UQCRFS1, UQCRH, UQCRQ, VDAC1, VDAC2, VDAC3, VWA8, WARS2, YME1L1

Column: elife-87340-data9.xlsx-Proteomics_Fig_6_Sup_Fig_7-Gene_names
Caption: Correlation analysis between C18 ceramides and human muscle proteomics
Genes (491): ABCB10, ABCB6, ABCB7, ABCB8, ABHD10, ACAA2, ACAD8, ACAD9, ACADM, ACADS, ACADSB, ACADVL, ACAT1, ACO2, ACOT13, ACOT9, ACSF2, ACSL1, ACSS1, ADHFE1, AFG3L2, AGK, AIFM1, AK2, AK3, AKAP1, ALDH1B1, ALDH1L1, ALDH2, ALDH3A2, ALDH4A1, ALDH5A1, ALDH6A1, ALDH9A1, APOO, APOOL, ARMCX1, ARMCX3, ATAD1, ATAD3A, ATP5F1A, ATP5F1B, ATP5F1C, ATP5F1D, ATP5F1E, ATP5ME, ATP5MF, ATP5MG, ATP5PB, ATP5PD, ATP5PO, ATPAF2, AUH, AURKAIP1, BCAT2, BCKDK, BCL2L13, BCO2, BCS1L, BDH1, BNIP3, C15orf61, C1QBP, C6orf136, CARS2, CAT, CBR4, CCDC127, CCDC51, CHCHD3, CHDH, CISD1, CKMT2, CLPB, CLYBL, COA1, COA3, COQ10A, COQ10B, COQ3, COQ5, COQ6, COQ7, COQ8A, COQ9, COX15, COX16, COX17, COX20, COX4I1, COX5A, COX5B, COX6A2, COX6B1, COX6C, COX7A1, COX7A2, COX7A2L, COX7B, COX7C, COX8A, COXFA4, CPOX, CPT1B, CPT2, CRAT, CRYZ, CS, CYB5B, CYB5R3, CYC1, CYCS, CYP27A1, DAP3, DARS2, DBT, DCXR, DDX28, DECR1, DGLUCY, DHODH, DHRS4, DHRS7B, DHTKD1, DIABLO, DLAT, DLD, DLST, DMAC1, DMAC2L, DNAJA3, DNAJC11, DNAJC19, DNM1L, EARS2, ECH1, ECHS1, ECI1, ECI2, ENDOG, ETFA, ETFB, ETFDH, FAHD2A, FAM162A, FASTKD4, FECH, FH, FIS1, FKBP8, FMC1, FTH1, FUNDC2, GFM1, GHITM, GLRX5, GLUD1, GOT2, GPD2, GPX1, GPX4, GRHPR, GRPEL1, GRSF1, GSTK1, GSTZ1, GTPBP10, GUF1, HADH, HADHA, HADHB, HAGH, HCCS, HDHD5, HEBP1, HIBADH, HIBCH, HINT1, HINT3, HMGCL, HSD17B10, HSD17B4, HSD17B8, HSDL1, HSDL2, HSPA9, HSPD1, HSPE1, HTRA2, IARS2, IBA57, IDH2, IDH3A, IDH3B, IDH3G, IMMT, IVD, KARS1, KGD4, L2HGDH, LACTB, LAP3, LDHB, LDHD, LETM1, LONP1, LRPPRC, LYPLA1, LYRM7, MACROD1, MAIP1, MAOA, MAOB, MARCHF5, MAVS, MCCC1, MCCC2, MCU, MCUR1, MDH2, ME2, MECR, MFF, MFN1, MFN2, MGST3, MICU1, MICU2, MIEF2, MLYCD, MMUT, MPC1, MPC2, MRPL1, MRPL10, MRPL11, MRPL12, MRPL13, MRPL14, MRPL15, MRPL16, MRPL17, MRPL18, MRPL19, MRPL2, MRPL20, MRPL21, MRPL22, MRPL23, MRPL24, MRPL27, MRPL3, MRPL33, MRPL34, MRPL35, MRPL37, MRPL38, MRPL39, MRPL4, MRPL40, MRPL41, MRPL43, MRPL44, MRPL46, MRPL47, MRPL48, MRPL49, MRPL50, MRPL53, MRPL54, MRPL57, MRPL58, MRPL9, MRPS10, MRPS11, MRPS14, MRPS15, MRPS16, MRPS17, MRPS18A, MRPS18B, MRPS2, MRPS22, MRPS23, MRPS24, MRPS26, MRPS27, MRPS28, MRPS30, MRPS31, MRPS34, MRPS35, MRPS5, MRPS6, MRPS7, MRPS9, MTARC2, MTCH1, MTCH2, MTFP1, MTFR1L, MTIF2, MTPAP, MTRES1, MTX1, MTX2, MUL1, NADK2, NDUFA10, NDUFA11, NDUFA12, NDUFA13, NDUFA2, NDUFA3, NDUFA5, NDUFA6, NDUFA7, NDUFA8, NDUFA9, NDUFAB1, NDUFAF2, NDUFAF3, NDUFAF4, NDUFAF5, NDUFAF6, NDUFB1, NDUFB10, NDUFB11, NDUFB2, NDUFB3, NDUFB4, NDUFB5, NDUFB6, NDUFB7, NDUFB8, NDUFB9, NDUFC1, NDUFC2, NDUFS1, NDUFS2, NDUFS3, NDUFS4, NDUFS5, NDUFS6, NDUFS7, NDUFS8, NDUFV1, NDUFV2, NFU1, NIPSNAP2, NIPSNAP3B, NLRX1, NME3, NNT, NUBPL, OCIAD1, OGDH, OMA1, OPA1, OPA3, OXA1L, PAM16, PARK7, PARL, PCBD2, PCCA, PCCB, PDF, PDHA1, PDHB, PDHX, PDK1, PDK2, PEX11B, PGAM5, PHB2, PISD, PITRM1, PLGRKT, PMPCA, PMPCB, PNPT1, PPTC7, PRDX2, PRDX3, PRDX4, PRDX5, PRDX6, PRKACA, PRXL2A, PTCD3, PTGES2, PTPMT1, RAB24, RDH13, RDH14, RHOT1, RMDN1, RMDN3, RTN4IP1, SAMM50, SARS2, SCO1, SCO2, SCP2, SDHA, SDHB, SDHC, SDHD, SDR39U1, SFXN1, SFXN3, SFXN4, SHMT2, SIRT3, SIRT5, SLC25A10, SLC25A11, SLC25A12, SLC25A15, SLC25A20, SLC25A24, SLC25A3, SLC25A4, SLC25A42, SLC25A46, SLC25A5, SLC25A6, SLC30A9, SLIRP, SMIM20, SND1, SOD2, SPG7, SPRYD4, SQOR, SSBP1, STOM, STOML2, SUCLA2, SUCLG1, SUCLG2, SUOX, SUPV3L1, SURF1, SYNJ2BP, TACO1, TFAM, TIMM13, TIMM21, TIMM22, TIMM29, TIMM44, TIMM50, TIMMDC1, TMEM11, TMEM126A, TMEM143, TMEM14C, TMEM177, TMEM205, TMEM65, TMEM70, TMLHE, TOMM20, TOMM22, TOMM40, TOMM40L, TOMM70, TRAP1, TRMT10C, TSPO, TST, TTC19, TUFM, UCP3, UQCC1, UQCC2, UQCR10, UQCRB, UQCRC1, UQCRC2, UQCRFS1, UQCRH, UQCRQ, VDAC1, VDAC2, VDAC3, VWA8, WARS2, YME1L1
